Source: Rummagene, which extracts columns of genes from supplementary tables. Genes are given as human symbols even where the study used another organism, and not in the table's order.

Genes (5): GAPDH, CYBB, CCL2, IL6, IL1B
Column: OMCL2017-7191856.nxml--Genes
Caption: Hercules, CA. The specific primers for target genes in this study are listed in **Table 1**  Primer pairs of target genes used for real-time RT-PCR in this studyIL-1βTNF-αIL-6MCP-1NOX2GAPDH

Paper: PMC5745738
